Gene lists read by software from the paper's tables and supplementary files (Rummagene). Names were converted to human gene symbols, whatever the organism studied; row order is not kept.

Genes (42): BCL2 SLC7A11 FGF1 FOSL2 CMPK1 SMAD3 KLF5 SOX5 FLOT2 DNMT3A HOXA10 IGF1R CTNND1 KRAS MAPK7 COL1A1 NOP2 MYBL2 PTGS2 MAP3K7 ZEB1 PTBP3 AKT1 MAGEA9 FZD4 RALBP1 MSI2 ROCK1 SERPINE1 CDK1 HMGA2 USP44 VDAC1 RRM2 MYO6 PCMT1 VASH1 KAT6A EZH2 ITGA6 HK2 LIMK1
Column: or-52-03-08772.nxml-Table_I-Targets

Paper: PMC11253085
